Paper: PMC11087531
Gene lists read by software from the paper's tables and supplementary files (Rummagene). Names were converted to human gene symbols, whatever the organism studied; row order is not kept.

Column: 41598_2024_Article_61322.nxml-Table_4-Function
Genes (8): ATP5PF, F10, F2, F3, F5, F7, F8, F9
